Gene lists read by software from the paper's tables and supplementary files (Rummagene). Names were converted to human gene symbols, whatever the organism studied; row order is not kept.

Genes (34): CCL4L2, HMOX1, S100A8, MT1X, CCL18, AREG, TIMP1, COL1A1, CCL2, LRMDA, COL1A2, S100A9, APOE, CCL3L3, HSPA1B, H4C3, LYZ, KCNMA1, ISG15, SELENOP, CXCL9, CCL20, STMN1, HSPA6, SPP1, FN1, SLC40A1, MT1G, MMP9, CCL8, FABP4, CXCL3, CCL5, CXCL10
Column: 41467_2024_49885_MOESM7_ESM.xlsx-fig_2_b-gene

Genes (25): CXCL1, SPP1, CDK1, FABP5, APOC1, CXCL3, IL1B, ARG1, ISG15, MKI67, CD274, CXCL8, CXCL5, VEGFA, FOLR2, LYVE1, CXCL2, CCL3, MRC1, APOE, ACP5, CX3CR1, CXCL10, HES1, CXCL9
Column: 41467_2024_49885_MOESM7_ESM.xlsx-fig_5_c-gene

Paper: PMC11226649
